Source: Rummagene, which extracts columns of genes from supplementary tables. Genes are given as human symbols even where the study used another organism, and not in the table's order.

Genes (9): MMP7, TGFB3, CCNB1, BIRC5, IL6, KRAS, HSP90AA1, RELB, MMP9
Column: ijo-42-06-1869.nxml--Gene
Caption: P<0.05 vs. control, PTE also markedly suppresses expression of MMP-7 (0.67±0.14, P<0.05 vs control) (**Table II**)  Effect of PTE on the expression of human pancreatic adenocarcinoma genesBIRC5CCNB1HSP90AA1IL-6KRASMMP-7MMP-9RELBTGFB3

Paper: PMC3699575
